Paper: PMC10134581
Source: Rummagene, which extracts columns of genes from supplementary tables. Genes are given as human symbols even where the study used another organism, and not in the table's order.

Column: 13020_2023_747_MOESM3_ESM.xlsx-Supplementary_Material_5-Material_S2_Disease_Target_genes_of_CID_found_from_the_Genecards_database_and_the_OMIM_database
Caption: Among 1**3**  Additional file 3: Material S2. Disease Protein genes of CID found from the Genecards database and the OMIM database
Genes (1151): ABCB11, ABCB4, ABCC2, ABCC3, ABCC4, ABCC8, ACADM, ACADVL, ACE, ACP1, ACTB, ACVR1B, ACVRL1, ADA, ADAM17, ADAMTS13, ADAR, ADCY10, ADCYAP1, ADIPOQ, ADM, ADPRS, AFP, AGER, AGK, AGO2, AGT, AGTR1, AHR, AICDA, AIFM1, AIG1, AIM2, AIRE, AKT2, ALB, ALDH1A1, ALDOA, ALDOB, ALPP, ANGPT1, ANGPT2, ANGPTL4, ANPEP, ANXA1, ANXA2, ANXA5, APAF1, APC, APEX1, APOA1, APOB, APOC2, APOE, AQP1, AREG, ARID1A, ARRB1, ASAH1, ASXL1, ATF3, ATM, ATP2A1, ATP7A, ATP7B, ATR, ATRAID, ATRX, AVPI1, AXIN1, AXIN2, AZI2, B2M, BACH2, BAG1, BAK1, BAX, BBC3, BCL10, BCL2, BCL2L1, BCL2L11, BCL6, BCR, BDNF, BECN1, BGLAP, BID, BIRC2, BIRC3, BIRC5, BLM, BLNK, BMI1, BMP2, BMP4, BMP6, BMPR1A, BMPR2, BNIP3, BRAF, BRCA1, BRCA2, BRIP1, BSG, BTK, BUB1, BUB1B, C11orf65, C3, C4B, C5, C5AR1, CACNA1A, CALCA, CALM1, CALR, CAP1, CARD8, CASP1, CASP10, CASP2, CASP3, CASP4, CASP7, CASP8, CASP9, CASR, CAT, CAV1, CBL, CCK, CCL11, CCL17, CCL2, CCL20, CCL22, CCL26, CCL3, CCL4, CCL5, CCL7, CCN2, CCN4, CCNA2, CCNB1, CCND1, CCND3, CCNE1, CCR3, CCR5, CCR6, CCR7, CD14, CD19, CD209, CD247, CD274, CD28, CD34, CD36, CD38, CD3D, CD4, CD40, CD40LG, CD44, CD46, CD47, CD55, CD59, CD69, CD79A, CD79B, CD80, CD86, CD8A, CD9, CDC25A, CDC25C, CDH1, CDH2, CDH5, CDK2, CDK4, CDKN1A, CDKN1B, CDKN1C, CDKN2A, CDKN2B, CDKN3, CDX2, CEACAM3, CEACAM5, CEACAM6, CEBPB, CEP131, CFH, CFHR4, CFI, CFLAR, CFTR, CGA, CHEK1, CHEK2, CHGA, CHI3L1, CHUK, CIAPIN1, CIITA, CISH, CLC, CLCF1, CLDN2, CLDN4, CLDN7, CLEC7A, CLU, CMIP, CNR1, CNTF, COMT, COX5A, CP, CPT1A, CPT2, CR1, CR2, CRAT, CREB1, CREBBP, CREM, CRH, CRLF1, CRNN, CRP, CRYAA, CSF1, CSF1R, CSF2, CSF3, CST3, CTLA4, CTNNA1, CTNNB1, CTNND1, CTSB, CTSD, CXCL1, CXCL10, CXCL11, CXCL12, CXCL13, CXCL2, CXCL5, CXCL8, CXCL9, CXCR2, CXCR3, CXCR4, CYBB, CYCS, CYLD, CYP11B2, CYP24A1, CYP26A1, CYP27A1, CYP2A6, CYP2B6, CYP2C19, CYP2C8, CYP2C9, CYP2E1, CYP3A4, CYP3A5, DAXX, DBH, DBR1, DCC, DCLRE1C, DDB1, DDC, DDIAS, DDIT3, DDX3X, DEFB4A, DES, DEXI, DGAT1, DGUOK, DHFR, DIABLO, DICER1, DKK1, DLC1, DMD, DMPK, DNM1L, DNM2, DNMT1, DNMT3A, DNMT3B, DOCK8, DPYD, DRD2, E2F1, EBI3, ECE1, EDN1, EDN3, EDNRA, EDNRB, EEF1A1, EFNA1, EGF, EGLN1, EGLN2, EGR1, EI24, EIF2AK2, EIF2AK3, EIF2S1, EIF4E, EIF4EBP1, EIF4G1, ELANE, ELAVL1, ELN, ELP1, ENG, ENO2, EP300, EPAS1, EPCAM, EPHA2, EPHB2, EPHX1, EPO, EPOR, EPRS1, ERBB2, ERBB3, ERBB4, ERCC1, ERCC2, ERCC3, ERCC4, ERCC5, ERCC6, ERN1, ETS1, ETV6, EWSR1, EZH2, F2R, F2RL1, F5, FADD, FANCC, FANCD2, FANCE, FANCF, FANCG, FANCI, FAS, FASLG, FASN, FBXW7, FCGR2A, FCGR2B, FCGR3A, FGA, FGF1, FGF2, FGF7, FGF8, FGFR1, FGFR2, FGFR3, FGFR4, FHIT, FLCN, FLG, FLNA, FLT1, FLT4, FN1, FOS, FOXM1, FOXO1, FOXO3, FOXP3, FYN, FZD3, G6PC1, G6PD, GAA, GADD45A, GAL, GAPDH, GARS1, GAST, GATA1, GATA2, GATA3, GATA4, GATA6, GCG, GCK, GCLC, GDAP1, GDAP2, GDF15, GDNF, GFAP, GGT1, GH1, GHR, GHRL, GJA1, GJB2, GLCCI1, GLI1, GLUD1, GLUL, GNAS, GNB1, GNRH1, GP1BA, GP6, GPER1, GPT, GPX1, GRB2, GREM1, GRIN2B, GRP, GSDME, GSR, GSTM1, GSTP1, GSTT1, GUCY2C, GUSB, GYPA, GZMB, H2AC18, H2AX, HAMP, HAVCR2, HBB, HBEGF, HDAC1, HDAC2, HDAC9, HELLS, HFE, HGF, HIF1A, HK2, HLA-A, HLA-B, HLA-C, HLA-DPB1, HLA-DQB1, HLA-DRB1, HLA-G, HMGA2, HMGB1, HMGCR, HMOX1, HNF1A, HNF4A, HNMT, HP, HPRT1, HPSE, HRAS, HRH2, HSPA4, HSPA5, HSPA8, HSPB1, HSPD1, HSPG2, HTR1A, HTR3A, HTRA2, HYOU1, ICAM1, ICOS, ICOSLG, ID1, IDH1, IDH2, IDO1, IFI16, IFI27, IFI30, IFI35, IFI44, IFI44L, IFIH1, IFIT1, IFIT2, IFIT3, IFIT5, IFITM1, IFITM10, IFITM2, IFITM3, IFITM5, IFNA1, IFNA2, IFNB1, IFNG, IFNGR1, IFNL3, IGF1, IGF2, IGF2R, IGFBP1, IGFBP2, IGFBP3, IKBKE, IKBKG, IKZF1, IL10, IL10RA, IL11, IL12A, IL12B, IL12RB1, IL13, IL15, IL16, IL17A, IL17F, IL18, IL18R1, IL1A, IL1B, IL1R1, IL1RAPL2, IL1RN, IL21, IL21R, IL22, IL23A, IL24, IL2RA, IL2RB, IL2RG, IL3, IL33, IL37, IL4, IL4I1, IL4R, IL5, IL6, IL6R, IL6ST, IL7, IL7R, IL9, INS, INS-IGF2, INSIG1, INSIG2, INSR, IRAK1, IRF1, IRF3, IRF4, IRF5, IRF7, IRS1, ISG15, ITCH, ITGA2, ITGA2B, ITGA4, ITGA6, ITGAE, ITGAL, ITGAM, ITGAV, ITGAX, ITGB1, ITGB2, ITGB3, ITGB4, ITIH4, ITK, JAK1, JAK2, JAK3, JPH1, JUN, KCNH2, KCNN4, KCNQ1, KEAP1, KIF1B, KITLG, KLF10, KLF11, KLF4, KLF6, KLK3, KLRK1, KMT2A, KNG1, KRAS, KRT18, KRT19, KRT20, KRT7, KRT8, LACTB, LBR, LCK, LCN2, LCT, LDHA, LEP, LEPR, LGALS1, LGALS3, LIFR, LIG4, LIN28B, LIPC, LITAF, LMNA, LMO1, LOX, LPL, LRBA, LRP5, LRRK2, LTA, LTF, LY6E, LYN, MAP2K1, MAP2K2, MAP2K4, MAP3K1, MAP3K7, MAPK1, MAPK10, MAPK14, MAPK3, MAPK7, MAPK8, MAPT, MASP2, MB, MBL2, MC1R, MCM6, MDK, MDM2, MECOM, MEN1, MGMT, MICB, MITF, MKI67, MLH1, MLN, MME, MMP14, MMP7, MRE11, MSH2, MSH6, MSR1, MT-CO1, MT-CO2, MT-CO3, MT-CYB, MT-ND1, MT-ND4, MT-ND6, MTHFR, MTOR, MTTP, MUC1, MUC16, MUC2, MUC5AC, MUTYH, MVP, MX1, MYB, MYC, MYCN, MYD88, MYH11, MYLK, MYO18A, MYO1B, MYO5B, MYOC, MYOD1, NAGLU, NANOG, NAT2, NBN, NCAM1, NDRG1, NES, NEUROD1, NEUROG3, NF1, NF2, NFAT5, NFATC1, NFE2L2, NFKB2, NFKBIA, NGF, NGFR, NINJ2, NKX2-1, NLRP3, NME1, NMNAT1, NOD2, NOS1, NOS3, NOTCH1, NPM1, NPPA, NPY, NQO1, NR1H2, NR1H4, NR1I2, NR3C1, NR3C2, NRAS, NRG1, NRP1, NTRK1, NTS, NUP214, OCLN, OGG1, OIT3, ORAI1, OSGIN1, OSGIN2, OSM, OTULIN, OXT, P2RX7, PAK1, PALB2, PALLD, PARK7, PARP1, PAX5, PCNA, PCSK1, PDCD1, PDGFB, PDGFRA, PDGFRB, PDPN, PDX1, PECAM1, PERCC1, PERM1, PF4, PHB1, PHOX2B, PIBF1, PIDD1, PIK3C2A, PIK3CA, PIK3CD, PIK3CG, PINK1, PKM, PLA2G2A, PLA2G4A, PLA2G6, PLAT, PLAU, PLAUR, PLCG1, PLCG2, PLG, PLVAP, PMAIP1, PMEPA1, PML, PMM2, PMS1, PMS2, PODXL, POLD1, POLE, POLG, POMC, POSTN, POU5F1, PPA2, PPARG, PPARGC1A, PPBP, PPIG, PRDM1, PRKCA, PRKCB, PRKCD, PRKCE, PRKCQ, PRKCZ, PRKD1, PRKDC, PRKN, PRKRA, PRL, PRNP, PRODH, PROM1, PRTN3, PSMB4, PSMB8, PSMB9, PTCH1, PTEN, PTGER2, PTGES, PTH, PTHLH, PTN, PTPA, PTPN11, PTPN12, PTPN22, PTPRC, PTPRJ, PTX3, PXN, PYCARD, PYY, RAB11A, RABL3, RACK1, RAD50, RAD51, RAD51C, RAD54B, RAG1, RAG2, RAI1, RAI14, RAI2, RANBP2, RAP1A, RARB, RASD1, RASSF1, RB1, RBBP8, RECK, RECQL4, RELA, REN, RET, RETN, RFXAP, RHD, RHOA, RIGI, RIOX2, RIPK1, RIPK3, RNASE3, RNASEL, RNF168, ROCK1, ROS1, RPS27A, RPS6KA3, RPS6KB1, RRM1, RRM2B, RUNX1, RUNX3, RXRA, RYR1, RYR2, S100A4, S100A8, S100A9, S100B, SAA1, SAMD9, SAMHD1, SAR1B, SARM1, SBDS, SCN11A, SCN1A, SCN4A, SCN5A, SCN8A, SCN9A, SCNN1A, SCT, SDHA, SDHB, SDHD, SELE, SELL, SELP, SERPINA1, SERPINA3, SERPINB5, SERPINC1, SERPINE1, SERPINF1, SETD2, SFRP1, SGK1, SH2B3, SH2D1A, SHC1, SHH, SI, SIK2, SIPA1, SIRT1, SLC16A1, SLC17A5, SLC19A1, SLC26A3, SLC26A4, SLC2A1, SLC2A2, SLC39A4, SLC46A1, SLC6A3, SLC6A4, SLC7A7, SLC9A3, SLCO1B1, SLCO2A1, SLPI, SMAD2, SMAD3, SMAD4, SMAD7, SMARCA4, SMARCB1, SMO, SMPD1, SMS, SNAI1, SNAI2, SNCA, SOCS1, SOCS3, SOD1, SOD2, SOX10, SOX2, SOX9, SP1, SP110, SPHK1, SPI1, SPINT2, SPP1, SQSTM1, SREBF1, SST, STAR, STAT1, STAT2, STAT3, STAT4, STAT5A, STAT5B, STAT6, STIM1, STIP1, STK11, STMN1, STX1A, STX3, STXBP2, SYK, SYNDIG1, SYNDIG1L, SYP, TAC1, TACR1, TBK1, TBX21, TCF3, TCF4, TEK, TET2, TF, TFF1, TFF3, TFRC, TG, TGFA, TGFB1, TGFB1I1, TGFB2, TGFB3, TGFBI, TGFBR1, TGFBR2, TGIF2, TGIF2LX, TGIF2LY, TGM2, TH, THBD, THBS1, THPO, TIAM1, TICAM1, TIGAR, TIMP1, TIMP2, TIMP3, TINCR, TIPE1, TIPE2, TIPE3, TJP1, TKT, TLR2, TLR3, TLR4, TLR5, TLR7, TLR9, TNFAIP1, TNFAIP2, TNFAIP3, TNFAIP6, TNFAIP8, TNFRSF10A, TNFRSF10B, TNFRSF10D, TNFRSF11B, TNFRSF12A, TNFRSF13B, TNFRSF13C, TNFRSF18, TNFRSF1A, TNFRSF1B, TNFRSF25, TNFRSF9, TNFSF10, TNFSF11, TNFSF12, TNFSF13, TNFSF13B, TOP1, TOP2A, TP53, TP53BP1, TP73, TPH1, TPMT, TPO, TPR, TRADD, TRAF3, TRAF6, TREX1, TRIM21, TRPV1, TSC1, TSC2, TSHR, TSLP, TTN, TTR, TUBB, TUG1, TWIST1, TXN, TYK2, TYMP, TYMS, U2AF1, UBC, UBE2T, UCHL1, UCP2, UGCG, UGT1A1, UGT1A10, UGT1A3, UGT1A4, UGT1A6, UGT1A7, UGT1A8, UGT1A9, UMPS, UNC45A, UNC93B1, USP7, VCAM1, VCP, VDAC1, VDR, VEGFA, VEGFC, VEGFD, VHL, VIM, VIP, VTN, VWF, WAS, WNT2B, WNT5A, WRN, WT1, WWOX, XIAP, XPA, XPC, XPNPEP2, XRCC1, XRCC2, XRCC3, XRCC5, XRCC6, YAP1, YBX1, YWHAB, ZAP70, ZEB1, ZMAT3

Column: 13020_2023_747_MOESM1_ESM.doc-2-Symbol
Caption: The HPLC determination conditions were exhibited in Additional file **1**  Additional file 1: Material S1. The HPLC determination conditions. Table S1. A total of 130 compounds in GQD standard decoction. Table S2. Contents of 11 chemicals in fifteen batches of GQD. Table S3. The proteins of active compounds in GQD standard decoction. Table S4. The 74 potential proteins of GQD standard decoction for the treatment of CID. Table S5. KEGG enrichment analysis results
Genes (94): ADK, ADORA1, ADORA2A, ADORA3, ADRA2B, ADRA2C, ADRB1, AKR1A1, AKR1B1, AKR1C1, AKR1C2, AKR1C3, AKR1C4, ALDH2, ALOX12, ALOX15, AURKB, AVPR2, BACE1, CA1, CA12, CA13, CA14, CA2, CA3, CA4, CA5A, CA6, CA7, CAMK2B, CBR1, CCNB3, CCR4, CDC7, CDK5, CHRM1, CHRM4, CHRNA7, CSNK2A1, CXCR1, DRD4, EIF4A1, EPHX2, ESRRA, ESRRB, FNTA, GCGR, GLO1, GPR35, GRK6, HSD17B1, HSD17B2, HSP90AB1, HTR2B, HTR2C, KCNMA1, KDM4E, MAOB, MGAM, MMP12, MMP13, NCOA2, NEK2, NEK6, NOX4, NUAK1, OPRD1, PDE4D, PDE5A, PDPK1, PFKFB3, PIM1, PKN1, PLA2G1B, PRSS1, PTPN1, PYGL, RARA, SAE1, SHBG, SIGMAR1, SLC22A12, SLC28A2, SLC28A3, SLC5A2, SLC5A4, SRD5A1, STS, TAS2R31, TBXAS1, TNKS, TNKS2, TOP2B, XPO1

Column: 13020_2023_747_MOESM1_ESM.doc-3-Symbol
Genes (74): ABCB1, ABCC1, ABCG2, ABL1, ACHE, ADRB2, AKT1, ALK, ALOX5, APP, AR, AURKA, AXL, BCHE, CA9, CDC42, CDK1, CDK6, CXCR1, CYP19A1, CYP1A1, CYP1A2, CYP1B1, CYP2D6, DAPK1, DPP4, EGFR, ESR1, ESR2, EZR, F2, F3, FLT3, GSK3B, HSP90AA1, HSP90B1, HTR2A, IGF1R, IKBKB, IL2, KDR, KIT, MAOA, MCL1, MET, MIF, MMP1, MMP2, MMP3, MMP9, MPO, NFKB1, NOS2, NTRK2, ODC1, OPRM1, PIK3R1, PLK1, PPARA, PRF1, PTGS1, PTGS2, PTK2, PTK2B, RAC1, RAF1, SLC29A1, SLC5A1, SRC, TERT, TNF, TYR, XBP1, XDH
